Source: Rummagene, which extracts columns of genes from supplementary tables. Genes are given as human symbols even where the study used another organism, and not in the table's order.

Genes (155): BCL11A, PAX8, ARNT, ZNF24, TBP, EZH2, ASH2L, FOS, IRF5, NFATC3, RELB, ETV6, RAD51, EGR1, NFYB, HDAC2, HDGF, E4F1, HSF1, CBX5, ZBED1, EED, RAD21, TCF7, BMI1, ZNF207, EP300, SRF, SMARCA5, CUX1, E2F8, BCLAF1, ZNF217, ARID3A, WRNIP1, MEF2B, ATF7, SPI1, REST, GABPA, PBX3, NR2C2, UBTF, LARP7, JUNB, PML, MEF2C, ETS1, EBF1, ZNF143, HDAC6, NR2F1, DPF2, POU2F2, YY1, STAT5A, RCOR1, STAT3, CHD2, ZNF622, RELA, SKIL, NR2C1, TCF3, SREBF2, RFX5, YBX1, TRIM22, RB1, ZNF384, KLF5, ZBTB40, MTA2, TBL1XR1, HCFC1, ATF3, ESRRA, ATF2, CREB1, MAZ, MAX, PKNOX1, IKZF1, FOXK2, BATF, E2F4, USF1, ZNF274, TAF1, ZBTB17, CHD1, MTA3, MYB, NRF1, POLR3G, CBX3, ZNF592, KDM1A, FOXM1, CEBPB, TBX21, CTCF, SREBF1, SUPT20H, SIN3A, SMAD5, BACH1, BRCA1, TF, NKRF, IKZF2, NFATC1, MLLT1, MYC, CBFB, BCL3, PAX5, ELK1, RUNX3, SP1, TCF12, GATAD2B, CHD4, CREM, CEBPZ, IRF3, KAT2A, BHLHE40, ZFP36, SUZ12, TARDBP, ELF1, NFYA, SMC3, ZEB1, NFXL1, POLR2A, ZNF687, JUND, ZSCAN29, SIX5, ZBTB33, MXI1, RBBP5, MEF2A, PRDM15, SMAD1, ZZZ3, IRF4, MAFK, NFIC, RXRA, USF2, NBN, STAT1
Column: 41467_2022_29625_MOESM4_ESM.xlsx-Supplementary_Data_2-Indel_region_755_bp; 41467_2022_29625_MOESM4_ESM.xlsx-Supplementary_Data_2-Inside_VCM_AXIN2_TAD; 41467_2022_29625_MOESM4_ESM.xlsx-Supplementary_Data_2-Outside_VCM_AXIN2_TAD; 41467_2022_29625_MOESM4_ESM.xlsx-Supplementary_Data_2-Adjacent_TADs; 41467_2022_29625_MOESM4_ESM.xlsx-Supplementary_Data_2-Left-enhancer; and 5 more
Caption: The enrichment of MEF**2**  Supplementary Data 2

Genes (1896): LUC7L3, CCNH, BLMH, MICU1, CDC37, NUP43, SYNCRIP, BUB3, ARFGEF2, PNN, POF1B, SERPINB4, MRPL53, CPSF6, XRCC1, YWHAE, CS, MACF1, GATAD2B, MRPS23, SPI1, MBD4, ANAPC7, PAXBP1, HLA-DRA, COPB2, CIRBP, ACD, DEFA1, ZBTB39, PAXIP1, CDC73, HDGFL2, CNOT3, PRDX3, POLDIP3, NT5E, DDX3X, DDX5, H2BC18, RPL38, SUZ12, RPL8, SMC6, UTP18, ESRP1, SRP9, DHX57, A2ML1, RPL9, SUGP2, TCP1, MAP7D1, PEX14, ARPC1A, HSPA8, SSR3, LCOR, CBLL1, MED16, EEF1D, LSM7, ARID2, STAG1, DENND5B, KLHL7, ARID3B, MRE11, ARPC3, TAF6, NHP2, KPNB1, ZC3H15, RCOR1, HLTF, MOV10, EMG1, ELF1, CHID1, GSDMA, CCT3, FRG1, PSAP, EZH2, RPL27, LORICRIN, SNRNP200, MRPS26, SART1, ZC3H8, WDR5, DLD, HBA1, IRF8, POLM, SPRR1A, UBE2C, MRM1, TRIM28, BUD13, SPATS2L, CCAR1, GPATCH11, CASP8AP2, PPIE, ACTN2, SLC25A6, RPL10A, TAOK2, LSM2, TCF7, SNRPE, HSPA2, CCT2, KAT8, DDX3Y, TAF1, FLII, DDX23, WIZ, HCLS1, NACC1, TFPT, GTF3C1, RPL4, TOMM70, MRPS30, SMARCB1, RALY, CCT7, DNTTIP1, SDHA, YME1L1, PTBP3, POLB, RAB11A, RPS6, SMN1, ZCCHC9, RBM19, USF1, URB2, CRNN, THOC6, TBL2, LANCL2, S100A9, CKAP5, SNRPF, SNRNP70, BMS1, DPF2, TMOD3, USP39, MYO6, AHCTF1, RPS15A, KLF16, DDX39B, STRAP, ADNP, DECR1, MX1, SDF2L1, TFEB, VEZF1, DDX28, SDCBP, MRPS35, CHD4, SNRPD3, PDCD11, MTA2, NUP93, SPATS2, BCAS2, TAF8, TTF2, VDAC3, MPHOSPH10, PWP1, RASA3, MTERF3, BEND3, NUP62, ARPC2, SNRNP48, EIF5B, PGPEP1, PTRH1, IRF2, MDH2, PAK1IP1, AKAP17A, DSCC1, USF3, H4C1, PDCD6IP, CD59, PRMT5, LRCH3, SMARCD2, DHX38, KIF2A, CWC15, SEPTIN7, TPX2, ARID3A, GNB1, POTEI, NOP10, KDM2A, TOX4, MARK3, NFIX, QSER1, PFN1, APOBEC3B, SRSF4, WDR43, MEF2D, RECQL5, METAP1, RECQL, NIP7, FAM76B, ARG1, CLPB, RAN, CBFB, NOL7, DOCK7, SMC3, ISG15, XPNPEP3, TASOR, POLDIP2, PKM, NUP98, POGZ, COMMD3-BMI1, ZBTB8A, DDX49, NKRF, MDC1, RBPJ, RPP30, SRRM2, PTPN6, FUS, ADD1, AQR, CTNNB1, KCTD18, PARP12, MPHOSPH8, SUGP1, ARNT, VIRMA, ATP5PD, PES1, GEMIN4, TFAP2D, RPL21, TBL3, NDUFS4, PSME3, EXOSC6, PARN, RPS10, FASTKD2, EPB41L2, URB1, HNRNPCL1, BPIFA1, RPS3A, LAMP1, HMG20A, CWC27, HOMEZ, IFI16, HNRNPK, PPP1R9B, MTDH, WRN, IMP3, CDC5L, MSN, LIN54, EXOSC7, SPTBN1, NTHL1, THOC1, ARCN1, SRRT, HTN3, PRKDC, CIZ1, FABP5, LYAR, KPNA4, WRAP53, NDUFA10, PHF5A, ALDOA, DHX8, NOC2L, VRK1, MRPL40, MYO18A, SMCHD1, LARS1, PPIB, HNRNPR, TPI1, TRPM2, SERPINB12, NUP210, EXOSC9, HBB, CPA4, SCAF11, DDB2, MAK16, STRN4, ACTR8, STAG2, JUNB, INTS13, CHD2, NCOR2, DYNLL2, WDR11, USO1, C19orf47, WBP11, WDR12, TERF1, ALKBH2, XPC, STRN, KPNA6, SUDS3, CEP120, APOD, ATP5F1A, MECP2, PPP1R8, GDPD3, POTEF, HSPA9, MOB4, SFXN1, SNAP23, C3, ERCC4, MT-CO2, MAD2L1, YLPM1, ZSCAN26, TUBA4A, PGAM5, WDR48, MTIF3, NUP37, SSRP1, HNRNPUL1, LAMA2, ZNF326, WTAP, NOL11, UNC13B, ARPC4, ZCCHC8, ARID1A, POLR1F, IRF4, MYLK2, SLC25A5, HNRNPU, ERI1, RPL34, ESS2, GTF3C4, MSH6, PRKACB, LENG8, RFC3, PPIL4, POLR1D, WDR20, MRPS28, SEMG1, DDX21, TPM4, NUP85, FOXO1, SREK1, ZG16B, MOGS, ITPRID1, EPB41, IFI35, EMILIN1, ARMCX3, RPL32, PSTPIP2, DNAJA2, ATP5PF, CREB1, CHAF1B, RPL30, STEEP1, TYMP, ACTR6, PRMT1, RFC5, USP7, KRT77, THOC5, MRTO4, TSLIG2, YARS2, POP1, RPL23, LSM6, SUMO2, TTC14, TUBB4B, ELOB, RPUSD3, MYO5A, RPS20, RBM15B, DNAJC8, CALR, MICU2, MIOS, CMTR1, NOP2, FXR1, TOP2A, RPL7A, UQCRFS1, LRCH4, ACTR3, DHX30, DHX34, PSMA2, MAX, TRERF1, SUB1, SUPT7L, DBT, TXN, TERF2IP, PUM2, CLTA, EIF3I, RBM39, EEF2, SCAI, DCTN2, SNRPC, CRNKL1, NSRP1, RBBP7, TECR, CDK12, MRPL11, DDX47, TRIP12, RNF168, STIP1, NHEJ1, ZFC3H1, POLE3, PML, TIAL1, USF2, AP2M1, TAF5L, RAP1B, POLR2H, LHX2, CALM2, ERP29, SAP30BP, PPIL1, TFAP4, ARHGAP11A, EME1, RNPC3, TXNDC17, WWP2, RPL28, ATP2A2, SNRPA, BCL7A, RUVBL1, NFKB2, ACAD9, PCID2, AKAP13, NPM1, HNRNPDL, CDC20, SEC23B, ZNF768, KRTAP13-1, FLT1, CCDC180, TSPYL1, SRSF3, YWHAB, DCD, MAP1S, ZMAT2, EFTUD2, YWHAG, NCBP2, LRWD1, ELMO1, SDE2, AIP, OGDH, RNPS1, MED27, ARHGEF7, MYO1C, IST1, SEPTIN9, CDC42, RPS7, MYBBP1A, ISL2, DRG1, H4C15, CEBPZ, CTNNBL1, CYFIP2, KLF13, LDHA, EXOSC5, TARDBP, KANSL3, SF3B6, HNRNPA1, GTF3C5, H2AZ2, KDM1B, DHX37, NIFK, THYN1, KRI1, IK, TRUB2, EIF2S2, SKAP2, MYO1D, RPL13A, EXOSC4, NACA, MRPS27, TAF15, MRPS2, ZNF691, WDR75, CCDC174, RPS13, HNRNPL, TEFM, LSM11, PRRC2C, PRPF8, ESF1, DNTTIP2, JUP, BTF3, NFKB1, SLC12A9, LEF1, ALKBH5, POLR1B, GTPBP4, KRT1, ZFP91, PRKAR2A, TAF2, TADA3, MEAF6, KARS1, EIF2S1, NME1, ECM1, LRRFIP1, RACK1, PYCR2, PTBP1, MRPS7, TBP, ZZEF1, CHERP, ATAD3A, KHSRP, IGF2BP3, CETN2, KLK7, RMP64, PRPS1L1, RPS24, FN1, XRN1, EXOSC3, DBNL, MAGOH, GTF2H4, ZCRB1, RBM22, MGME1, NOSIP, ARHGAP23, NOC3L, EED, FERMT3, AIMP2, ITGA1, CBX5, TEX10, MLLT1, POLR2C, APOBEC3G, DDB1, PRP4K, CFL1, HCFC1, PARP14, PSMA6, CDCA5, GSTP1, PABPN1, CNP, TPP1, CAPZB, STXBP2, ERCC2, ELMO2, CORO1C, POLG2, PAF1, RPS2, CANX, ZNF148, TMOD1, SNCA, C9orf78, DKC1, DDX17, AK2, BPTF, HSPA4, VRK3, RPS9, BUD31, BCKDK, PCGF6, AAR2, INCENP, RPRD1B, RPL35A, HCFC2, GM2A, ABRAXAS1, FLNB, PPIL2, TCOF1, CNPY3, CALML3, WDR74, ZBTB7B, PRPF4, S100A16, KEAP1, RIPK3, WFDC12, YJU2, NSD2, SF3A2, CORO1A, SF3B5, TRIM25, CSNK1A1, EIF3L, PRRC2A, MYL6B, KIAA1958, STRBP, ASPRV1, CASC3, LAT2, DDX51, SAP18, S100A6, DARS1, IKZF5, KPLCE, OGT, RPS8, SLTM, THRAP3, UHRF1, PARP9, PYCR1, ZMYM6, PPP1R10, IMPA2, HMGB3, UBP1, SSBP1, NME4, CHAMP1, U2AF1L4, RPF1, PIP4K2A, KRT3, RMI1, CMAS, WDR83, TDRD3, KPNA2, CSTF3, SON, SERPINB8, AIFM1, ZC3H11A, PPP1CB, RPN1, ILF3, EIF4A3, PSMB6, DRAP1, ZMAT5, PARP1, PRDX2, SNRPD2, NABP2, TAF9B, BATF, BAZ2A, FEN1, CNOT12, CHTOP, FOXRED1, MPG, POLR1A, ZNF24, TOP3B, UCHL5, PPP1CA, DDX18, ACTR5, STK4, NRF1, SIPA1, MIER1, ZSCAN21, GGCT, RTF2, TTF1, RBMXL1, SHMT2, NUP54, NGDN, KCTD1, SF3B1, USP36, MRPL44, CDK11B, WDR3, TWF2, HNRNPF, HSP90AB1, ERH, ERCC3, IKZF3, MUCL1, SUPT16H, CACNB4, CCDC47, EEF1B2, ELAVL1, HADHA, DDX60, LIG3, SEH1L, TATDN2, XPA, SNU13, GNAS, RFTN1, NDUFAF7, BAG2, CDKN2AIP, AP2A2, EFHD2, ZC3H18, RANBP1, MED1, PPP1CC, WDR70, TRIP4, ACTB, NSA2, MICAL3, PKP1, H4C14, EXO1, DCTN5, S100A8, VDAC1, TAF5, NOL8, RIF1, CAAP1, RBM17, GPSM3, SYF2, RYBP, NDUFS2, WDR82, ANXA2, MTA1, SNIP1, PA2G4, RPL12, RPS27A, ANXA5, ABCE1, LUC7L2, COX6B1, NIPSNAP2, ARHGEF2, RIOX2, HSD17B4, LEO1, TSHZ3, BRMS1, NR2C2, TXNIP, G3BP1, USP12, TGM3, CDK9, LSM8, TASOR2, STOML2, ZSCAN29, RPL5, CCNT1, PLRG1, EXOSC1, JAKMIP3, SRSF2, H4C6, HNRNPH1, RIOX1, SRSF5, FUBP1, TRA2B, DDX42, WDR33, MEF2A, POU2F2, KRT18, DMAP1, NAT10, MEN1, CTR9, RPLP2, ZNF207, DSG1, EEFSEC, C1orf167, RPSA, RBM28, YWHAQ, SLX4IP, PUM3, YWHAZ, PERP, RBM10, USP9Y, ZNF830, TBX21, DDX54, NUDT21, CPSF1, PHC3, ATAD3B, XAB2, TGS1, HMBOX1, DHX16, GAPDH, H4C11, SSBP2, AIMP1, PIP, VDAC2, ASH2L, RPL3, AHNAK, KPNA1, CCT8, SBSN, DCTN1, THOC7, CD55, MTHFD1, EEF1G, CCT6A, RBM4B, PRKRIP1, NAIF1, H4C2, CHLSN, NEIL2, SAFB2, MITD1, MARCKS, MBNL1, FSCN1, EIF3E, HSP90AA1, H4C13, UNC45A, MUS81, GPANK1, SMU1, VCL, GGH, ADRM1, UFD1, SLC25A12, TFCP2, DNAJA3, KIN, SPRR3, DDX50, POLR1E, CEP170, RPLP1, SMG1, GPKOW, MRPL48, HNRNPH2, CNTNAP4, GIGYF2, EZR, RBM42, CHD1, SMARCC1, CSTF1, PPWD1, TMPO, FRA10AC1, TFAM, DNAJB11, CDC16, S100A7, GTF2H2, CRABP2, SPECC1, PPHLN1, EML3, TWNK, LGALS3, TFB1M, ZNF451, MRPL3, PPP3CB, PPP6R1, TAF12, EWSR1, OASL, RANBP2, H4C5, HTR7, DNAJB1, LSG1, PPIH, DCAF13, DAP3, PDHA1, KRT10, KRT4, PRDX1, CLK2, PAX5, ALOX12B, ABCF1, GTF3C2, CAPN1, MNAT1, PSMB3, RARS1, DDX52, GET4, SF1, UBL5, ACTN4, NUP107, MTHFD2, HADHB, RHOC, RPS25, IKZF2, NEMF, HSPBP1, RPL31, TRMT1L, PRPF6, OXR1, RFC2, SF3A3, ATP5PO, FNBP4, P4HB, HNRNPH3, ASB18, PRPF40A, SRP14, ATP5F1C, NAP1L1, ALDOC, PHF3, SRFBP1, SF3A1, SLC25A11, MRPL39, MACROH2A1, HOXD4, SERPINB5, CTSA, MED17, LACTB, MAPRE1, PPIA, PRPF38A, CHAF1A, HNRNPUL2, SPRR2G, ACTR10, HLA-B, DSC3, U2AF1, MTPAP, C4B, LARP1, NUP35, PLEC, STT3B, CSTF2, WDR18, SAFB, LARP7, UTP15, RAB7A, PAN2, H2BC21, ZC3HAV1, PINX1, TBL1XR1, RPS3, IQGAP1, DEK, MRM3, FMR1, ADAR, YTHDF2, TSSC4, POLR1H, RTCB, HDAC1, SRPK2, RPP40, AURKA, XRCC6, RBM3, RPL17, PCBP1, PPP2CA, DBN1, LSP1, KDM1A, SF3B2, FLNA, BRCA1, NIPSNAP1, NOA1, STK38L, ACIN1, HAL, PQBP1, PCF11, SSH1, SPTBN4, DDX27, KRT9, ZRANB2, PPIG, UTP4, ZNF593, WDR1, TXNL4A, POLR1G, RRP1B, U2SURP, RBM15, ZNF638, NUP214, NBN, REL, HNRNPA2B1, FKBP4, NFIC, LYZ, KIF23, RSL24D1, SAP30, CDK2AP2, RSL1D1, UQCRC1, CHCHD3, SCO2, TAF7, RTRAF, SEC13, CHD8, EBNA1BP2, TENT4B, PAXX, ACAA2, RPS19, AP2A1, SLC46A2, H2AC20, ADD3, IMMT, RRP8, TRAF3, NOL10, KLHL8, YTHDC2, TOE1, MUTYH, ZBBX, HNRNPD, SERPINB7, PDIA3, UTP14A, EIF2S3, RNASE4, SPEN, RRS1, ELL, MYH9, MSL3, C12orf43, SERPINA12, PIP5K1A, CPSF7, SNRPB2, H1-5, IBTK, MEF2B, SNRNP35, SKP1, AKAP8L, RELA, SUPV3L1, S100A14, YBX3, SACK1G, SIN3A, PELO, ZMYND8, RBM8A, PURB, ASAH1, ZCCHC10, GSTK1, RPL13, JUND, CSNK1E, MSI2, PARP2, MRPL1, DUSP11, DEFA1B, CASP14, WDR36, CSNK1D, MRPL33, YJU2B, G3BP2, POT1, PPP2R1A, LENG1, UBN1, MRPL19, ALDH18A1, PALM2AKAP2, CCDC124, LMNB1, RPL22, SMARCE1, SMC1A, SNX12, GZF1, DDX24, ARHGAP10, LCE3D, CLTC, GAR1, RBM5, PRPF3, NSUN5, TREX1, UPF1, TAOK3, RBM47, ZKSCAN4, ANXA1, HEATR1, PNKP, RCC2, KRT14, FAM50A, SURF6, EPPK1, CFAP263, RPL15, TOMM40, HSPA1B, WDR89, UBA1, SMARCAL1, TFIP11, NCBP1, RFC1, SMARCC2, APLF, NUP50, TDRD15, SRP19, SRPK1, ABCF3, NMI, BCLAF1, MTERF1, DYNLL1, TOP2B, CDC27, YAF2, RPS16, CHMP2A, CCNK, PBDC1, RAB11FIP1, ARGLU1, INPP5F, RNASEH1, TRA2A, TPR, TGM1, LRCH1, MSH3, HSPB1, NUP205, DOCK6, HTATSF1, RELB, H3-7, OAS2, DCAF7, PABPC1, ABCA10, FAM111A, IKZF1, TRRAP, MPHOSPH6, ACTL6A, GPATCH1, PDS5B, RBBP5, RPA2, MRPL46, DPM1, PPAN-P2RY11, SEPTIN6, BOD1L1, GLUD1, VCP, DDX6, FKBP3, PUF60, NPLOC4, TMOD2, SAMM50, RPS4X, HMGB2, ACTR2, MORF4L2, GTF2H1, TSC1, SH3GL3, MRPS31, PTPN22, ASCC1, FOXK1, MFAP1, UQCRC2, RING1, TSLIG3A, NOL9, SPOUT1, SMARCA5, LTF, NCOR1, POLR2B, PSMA4, QARS1, POLRMT, RPS28, SKIC8, GSDMB, H4C4, NMNAT1, ACAD11, WDR46, PSMA5, RUNX3, SRSF6, DENND2D, IPO5, SF3B4, CEP135, EHMT2, CMSS1, BRD4, LSM14A, DGCR8, AKAP8, CSNK2A2, MKI67, UTP3, LMNB2, LDB1, PLK1, NEXN, ATF2, PHF6, NUP88, HDAC3, OPA1, UBE2G2, MSH2, PRPF18, SEC61A1, NPM3, USP42, BCCIP, IMPDH2, CAPZA1, RPL14, TOLLIP, RBM14, TAF9, TOP3A, CCAR2, XRCC4, CDK7, DDX1, PSMA8, DAXX, TRIM26, CUX1, PPIL3, NUP133, RRP12, H4C3, H2AX, GARS1, TKT, RFC4, HNRNPC, HLA-DRB1, ASF1A, WWC2, PIGR, RAD21, MTA3, CSNK2A1, TAF3, DR1, CACYBP, CTSD, THOC2, LOC102724159, H4C8, CAPSL, PIP4K2C, PRC1, CTDSPL2, ORC4, CCDC12, POLR1C, SNRPA1, SMC2, UTP25, BCL7B, S100A11, MAP4K4, CCDC9, RCL1, HNRNPA0, RPS18, TAOK1, SP100, MCAT, KMT2A, POLR3C, ELL2, LY6D, LIMA1, ARPC1B, BYSL, RPL6, PNO1, PDCD2L, COL6A6, SLU7, KRR1, RPP38, PRPF31, LBR, CDPF1, NCCRP1, FIP1L1, TPT1, CHRAC1, BANP, L3MBTL2, FOXJ3, EIF3G, RBMX2, DDX46, WDR55, SRSF7, DYRK1A, GLYR1, CACTIN, DHX35, THOC3, RBM7, HNRNPA3, EIF4G1, RPS11, RPA1, SENP2, MTX2, DSC1, ACTC1, SMNDC1, RPS29, RPL18A, DAZAP1, RRP15, ASCC3, SERPINB3, RPL18, EPRS1, UPF3B, ELOA, DHX15, HMGN3, HNRNPAB, PHF2, ALYREF, CSNK2B, CWC22, LGALS7B, BRD2, IGLL5, TSLIG3B, METTL3, BLM, PDIA6, AP5Z1, GBA1, WDR76, RBBP6, EXOSC10, FLOT2, ISY1, NUP155, MSL1, S100A2, LCN1, SND1, SMAD4, ENO1, DNMT1, NDUFS1, SF3B3, U2AF2, RSBN1, H4C12, NONO, EIF3B, SLC4A1AP, RPS21, MRPS22, LGALSL, IDE, YBX1, SPTAN1, NUP58, PELP1, KDM2B, SPECC1L, MNDA, RBBP4, AP1B1, EXOSC2, GNAI2, ZFR, RPA3, PRCC, OSBPL8, RPL29, MBTD1, ABCF2, HSPA1L, XRCC5, SPTBN2, POLG, RPL7, FXR2, MYO1G, GTF2H3, AURKB, MRPS18B, LCP1, SFSWAP, CDC40, KTN1, GNL3, RPS14, FLOT1, BATF3, PLEKHO1, MARS1, BAZ1B, CBX4, MLST8, MBD2, RBM6, CEP41, CD2BP2, PRR12, PDF, TOM1, RANGAP1, ING1, EXOSC8, SMC4, HSPH1, DLST, HARS2, RPS12, SRSF9, BCL7C, EIF2AK2, UTP6, YY1, ATP5PB, TRIM56, FBXW11, CSTA, ZBTB7A, KDM6A, TERF2, CUL4A, HTR6, TUBA1B, NDUFS3, ORC3, SFPQ, CAPZA2, RPS5, POTEJ, IARS1, GTF3C3, ALOXE3, TUBB, SMARCA4, PHB1, SMARCA2, HMGA1, PLBD1, PIP4K2B, PSAPL1, NOL6, CCDC86, TUFM, TLN1, MYL12B, EDC3, HNRNPM, DSP, BRD3, CPSF3, SDF2, CPSF4, CASQ2, FBF1, XRN2, LRRFIP2, NFKBID, TTN, WBP4, DOCK8, SUPT6H, DDX31, UIMC1, SLC35E2B, COPE, SCGB2A2, EIF4E, GRN, PSMB1, LMO7, NUP160, RBMX, RAD23B, GEN1, EDC4, MIB1, TAF11, ATP5F1B, CDSN, ZC3H13, FAM76A, CST6, PCNA, PSPC1, BAZ1A, RBM45, METTL25, NOP56, DDX39A, ORC5, NCBP3, CTTN, CTBP1, DHX36, DIMT1, MYOM2, HSPD1, CBX3, RUVBL2, IREB2, CCDC50, LIG4, STAU1, CBX1, EEF1A1, LGALS7, TAF4, LSM14B, SCFD1, FBL, NOP14, NSD3, HMGB1, MTREX, MCM3, NUP153, UBTF, NUP42, MYCBP2, HMGN2, YTHDC1, H3-4, HBA2, GTF2E1, COCH, ACACA, CPSF2, RPLP0, FAM120A, NFAT5, ABLIM1, RRP9, NXF1, BOP1, ASCC2, FAM184A, DHX33, TRMT61A, APEX1, NOLC1, CGGBP1, RCOR3, LAS1L, AP3M1, CENPF, ECT2, APOBEC3C, CNBP, KRT78, HMGN1, SERBP1, HDAC2, LIN9, NCAPG, TOP1, PHB2, DCTN4, TMEM131L, SNRPG, EBF1, POLR2A, PHRF1, MRPS25, NUSAP1, BABAM1, RCC1, SPRR2E, NFATC2, NXT2, LMNA, SETD2, MEPCE, PGK1, ABT1, MYB, DHX9, SART3, CTCF, MATR3, ZNF384, PBRM1, SRSF1, RPL36, POLR2K, ZC3H4, POLR2D, SNRNP40, NCOA5, ETFA, GAS7, SRBD1, SRSF10, KPRP, ACTR1A, TCERG1, PDCD7, RBM26, TUBG1, NUCLEOLIN, ZNF646, BAG5, C1QBP, STAU2, TAF10, NOC4L, MAP4, AFF4, LSM4, RAE1, SET, KPNA3, H1-4, H4C9, FAM50B, HSP90B1, AATF, MRPS9, PPP1R12A, SRM, DDX55, MRPL4, LSM5, ARPC5, PURA, LGALS9, DNAJA1, MX2, LMAN1, TASP1, APTX, RPUSD4, DDX10, CD58, ZNF787, CCT4, MAZ, RPF2, SHKBP1, BAG4, CFAP20, SRCAP, SAP30L, RPL11, PLEKHD1, SRP68, RMDN3, AP2B1, NGRN, ARHGEF40, PPP1R18, PSMA1, CTSV, EVPL, STK10, SNW1, MORF4L1, PAICS, PRPF19, DNAJC9, LOC400499, ORC2, GSN, EIF6, NUMA1, ARPC5L, SLC25A3, CSTF2T, PCBP2, LUC7L, BST2, PLXNA4, POLR2E, NUP188, HSPA5, RBM25, KHDRBS1, PRDM10, FOXK2, DIDO1, FUBP3, CAT, MEF2C, NOP58, SNRPD1, RBM12B, UTP23, IMP4, DTX3L, GRWD1, YWHAH, EHMT1, SIPA1L1, WDR72, ILF2, RABL3, PSIP1, AZGP1, ZC3H14, VIM, ERCC1, GTF2I, C8orf33, HR, IL36G, TMA16, BRIX1, STARD9, DPY30, RNF2, SNRPB, GATAD2A, POLR2G, COIL, CD48, SSR1, MYL6, MIDEAS, PARPBP, MLX, MAFF, CALML5, RPAP3
Column: 41467_2022_29625_MOESM3_ESM.xlsx-Supplementary_Data_1-Uniprot_GeneName
Caption: Given rs**1**  Supplementary Data 1

Paper: PMC9018852
